Paper: PMC4051259
Gene lists read by software from the paper's tables and supplementary files (Rummagene). Names were converted to human gene symbols, whatever the organism studied; row order is not kept.

Column: ehs375.nxml--Unnamed_0
Caption: Table **1**  Intragraft transcript levels in relation to rejection grades on endomyocardial biopsyR2-valueMatrix glycoproteinsSynd-1Synd-4TSP-1TSP-2CTGFSPARCTestican-1MMPs and TIMPsMMP1MMP2MMP9MMP-14TIMP1TIMP2TIMP3TIMP4
Genes (11): CCN2, MMP1, MMP14, MMP2, MMP9, SPARC, THBS1, TIMP1, TIMP2, TIMP3, TIMP4
